Paper: PMC13512154
Gene lists read by software from the paper's tables and supplementary files (Rummagene). Names were converted to human gene symbols, whatever the organism studied; row order is not kept.

Column: v1.xml-Table_2-Gene
Genes (30): GABRQ, GABRA3, SLITRK4, SEC22A, SHANK2, PDHX, CAPRIN1, TPPP, IGFBP3, KALRN, MYLK, CAT, PDIA5, LMO2, EHF, SLC1A2, CCDC14, ADCY1, CD44, SLC12A7, FBXO3, APIP, ADCY6, ELF5, IGFBP1, TRIP13, NFX1, TNS3, HACD2, NAT10
